Paper: PMC11217731
Source: Rummagene, which extracts columns of genes from supplementary tables. Genes are given as human symbols even where the study used another organism, and not in the table's order.

Column: mct-23-0518_supplementary_file_2_suppsupp2.xlsx-Plotnik_et_al_-_Supplemental_F-GeneSymbol
Genes (919): ABCD2, ABTB2, ACAA1, ACAP2, ACP3, ACTB, ADAM22, ADAM28, ADD3, ADIRF, AFF4, AGL, AHNAK, AICDA, AIP, AK2, AK4, AKAP11, ALCAM, ALG10B, AMD1, AMPD3, ANK1, ANKIB1, ANKRD37, ANO9, ANTXR2, APC, APOL1, ARHGAP18, ARHGAP33, ARHGDIB, ARHGEF3, ARID5A, ARK2N, ARPC5L, ASH1L, ASPM, ASXL1, ATF3, ATF4, ATF5, ATF7IP, ATM, ATP11C, ATP1A1, ATP5F1D, ATP5F1E, ATP5IF1, ATP5MC1, ATP5MC2, ATP5MF, ATP5PD, ATP5PF, ATP6V1F, ATP8A1, B2M, B3GNT7, BANF1, BASP1, BATF, BATF3, BBC3, BBS10, BCAR3, BCL2A1, BCL2L1, BCL3, BCL6, BCLAF3, BHLHE40, BID, BLTP1, BMPR2, BRCA2, BRIP1, BROX, BRWD1, BRWD3, BTBD16, BTN2A2, BZW2, C11orf96, C19orf53, C1QBP, C1orf174, C21orf91, C5orf24, CAMK4, CAMLG, CAMSAP2, CAMTA1, CAPN3, CAPNS1, CARF, CARS1, CBX1, CCDC117, CCDC191, CCDC32, CCNB1, CCND1, CCNG2, CD200R1, CD24, CD274, CD2AP, CD38, CD48, CD70, CD72, CD79B, CD80, CDK4, CDK5R1, CDKN2D, CEBPB, CEBPD, CELF1, CEMIP2, CENPA, CENPX, CEP120, CEP135, CEP164, CEP68, CEP97, CFAP263, CFAP44, CGGBP1, CHCHD2, CHD4, CHL1, CHST2, CIAO2B, CIB1, CIITA, CISH, CKS2, CLEC17A, CLEC2D, CLINT1, CLIP2, CLK3, CLNS1A, CMTM3, CNNM4, COA4, COBLL1, COL1A1, COL9A3, COLGALT1, COPE, COPRS, COPS9, COX4I1, COX5A, COX6B1, COX7A2, COX7B, COX7C, COXFA4, CR1L, CR2, CT45A10, CTH, CUL4B, CUL5, CWC25, CXCL10, CXCL13, CXCL9, CXCR3, CXCR4, CXCR5, CYBB, CYBRD1, CYSTM1, CYTIP, DACT1, DAPK2, DCAF16, DCLRE1C, DCXR, DDHD1, DDIT4, DDX24, DEF8, DEGS1, DENND2D, DENND5B, DEPP1, DGKG, DGKH, DGUOK, DHRS9, DICER1, DIPK1A, DIPK2A, DMPK, DMTF1, DNAJB1, DNAJB4, DNMT3A, DNPH1, DOCK11, DOP1A, DPP4, DPY19L3, DRAM1, DST, DUSP10, DUSP2, DUSP22, DUSP5, DYNLT1, DYRK2, EBI3, EDEM3, EDF1, EDRF1, EFNA3, EFNA4, EFNB1, EHD3, EI24, EIF1, EIF3I, EIF4A3, EIF4EBP1, EIF5, EIF5A, ELF1, ELF3, ELK4, ELOB, EME2, EML5, EPHB1, EPS15, ERG28, ERH, ERVV-1, ESR2, ETV4, ETV5, EXOC5, F2R, FAM135A, FAM162A, FAM171B, FAM199X, FAR1, FAS, FBL, FBXL3, FBXO27, FBXO33, FCGR2B, FCHSD2, FCRLA, FEM1B, FER, FGD4, FIG4, FILIP1L, FKBP10, FKBP14, FKBP15, FKBP4, FKBP8, FKTN, FLOT1, FMNL3, FN3K, FNDC3A, FNIP1, FOXC1, FOXN2, FOXO1, FRK, FRMD6, FTH1, FTL, FUT8, FZD1, FZD6, GAB1, GAB2, GABARAPL2, GABBR1, GABPA, GADD45B, GADD45GIP1, GALNT7, GAPDH, GATM, GCAT, GCNT3, GEM, GEN1, GLA, GLIPR1, GLRX, GMDS, GMNN, GNA13, GNA15, GOLIM4, GOLM1, GOLM2, GPATCH2L, GPBP1L1, GPR174, GPR183, GPRC5B, GRAMD1B, GRAMD4, GRPEL2, GSTO1, GTF3A, H1-10, H2AJ, H2AZ1, H3-3B, HAX1, HCK, HDAC3, HES1, HHEX, HIGD2A, HILPDA, HK2, HLA-DRA, HLTF, HNRNPAB, HNRNPC, HSBP1, HSD17B10, HSH2D, HSPA9, IBTK, ID2, IER5, IFIH1, IFITM2, IFT46, IGSF11, IKBKE, IL10, IL10RA, IL12RB1, IL18R1, IL21R, IL2RA, IL2RB, IL4I1, IL6ST, ILF2, INSIG1, INSIG2, IRF4, ISCU, ITGAV, ITGB8, ITPR2, ITPRIPL1, JAK2, JAZF1, JDP2, JPT1, JUN, JUNB, KAT2B, KCNA3, KCNN4, KCNQ5, KCTD12, KCTD19, KDM3A, KIF26B, KIRREL2, KLF12, KLHL14, KLHL28, KLHL42, KLHL6, KNOP1, KSR1, L3HYPDH, L3MBTL1, LACTB, LAMC3, LAMTOR5, LARP4, LATS1, LBR, LDLRAD4, LFNG, LIG4, LITAF, LMBRD2, LMNB1, LMTK2, LPAR2, LPCAT3, LPIN1, LPIN2, LRFN1, LRG1, LRP4, LRRC32, LRRC45, LSM7, LTN1, LYRM4, LYST, MACC1, MALSU1, MAP2K6, MAP3K1, MAP3K2, MAP3K8, MAP4K4, MBIP, MBLAC2, MBNL3, MBTD1, MCL1, MCM5, MEF2A, MEF2D, METTL17, MEX3C, MIB1, MIDN, MIEN1, MIER3, MOB1B, MORC3, MOSPD2, MPC2, MPEG1, MPHOSPH6, MPHOSPH9, MPPE1, MRGBP, MRPL14, MRPL18, MRPL22, MRPL23, MRPL24, MRPL34, MRPL51, MRPL55, MRPL9, MRPS15, MRTFB, MTCL2, MTHFD2, MTLN, MTX3, MXI1, MYL12A, MYO18A, MYO1G, MYOCD, MYSM1, MZF1, MZT2B, NAA38, NABP1, NAGK, NBEAL2, NBPF10, NBPF12, NBPF14, NCAPH, NCK2, NDRG1, NDUFA2, NDUFA3, NDUFA6, NDUFAB1, NDUFAF2, NDUFB9, NDUFC1, NDUFS3, NDUFS5, NDUFS6, NECTIN1, NEURL3, NEUROG2, NFE2L3, NFKBIA, NFKBID, NHP2, NIBAN3, NIN, NIPAL2, NME1, NME3, NME4, NPAT, NPM3, NR1D1, NR3C1, NRIP1, NSD3, NTAQ1, NUDT1, NUDT4, NUFIP2, NUTF2, OAZ1, OFD1, OSBPL8, OTUD4, OTULINL, P2RY14, P4HB, PA2G4, PAK1IP1, PANK3, PAQR3, PARD6G, PARK7, PARM1, PARP10, PASK, PCM1, PDCD7, PDE4B, PDE4DIP, PDIA6, PEBP1, PELI1, PEX2, PFDN2, PFDN6, PFKFB3, PGAP1, PGK1, PGS1, PHC3, PHF6, PHLDA1, PHPT1, PIGG, PIK3C2B, PIK3CA, PIK3CG, PIK3R5, PIM2, PIM3, PIP5K1A, PISD, PKM, PLEC, PLEKHA8, PLEKHF2, PLIN2, PLIN3, PLK3, PLPP1, PMAIP1, PNKD, POFUT4, POLD3, POLE4, POLR1C, POLR2F, POLR2H, POLR2J, POLR2L, POU2F2, POU3F1, PPIP5K2, PPM1L, PPP1R14C, PPP4C, PPP4R1, PPTC7, PQBP1, PRDM1, PRDX1, PRELID1, PRKAA1, PRMT1, PRR14L, PSAT1, PSMA7, PSMB1, PSMB3, PSMB4, PSMB7, PSMB8, PSMD13, PSME1, PSME2, PTAR1, PTGDR, PTGER4, PTMA, PTPN1, PTPN2, PTPN22, PTPN6, PTPRE, PUS7L, QKI, QSER1, R3HDM4, RAB11FIP2, RAB27A, RAB29, RAB30, RAB39A, RAC2, RAC3, RAD23A, RAMP1, RAN, RANBP1, RASA4, RASSF3, RBM12B, RBX1, RC3H1, RCOR3, RFFL, RFXANK, RGS10, RHOH, RICTOR, RIMOC1, RIOX2, RIPOR2, RMI2, RNASE6, RNF113A, RNF182, RNF2, RNF213, RPL13, RPL14, RPL15, RPL18, RPL19, RPL22L1, RPL23, RPL24, RPL27A, RPL29, RPL31, RPL32, RPL34, RPL35, RPL35A, RPL36, RPL37, RPL37A, RPL38, RPL39, RPL4, RPL5, RPL9, RPLP1, RPLP2, RPS11, RPS12, RPS13, RPS15, RPS16, RPS19, RPS20, RPS21, RPS26, RPS27, RPS28, RPS3, RPS4X, RPS6, RPS8, S100A10, SACS, SAE1, SAMD10, SAMD9, SAMD9L, SAMSN1, SCAF11, SCAI, SCN2A, SCYL2, SDHB, SEC13, SECISBP2L, SELENOW, SEMA4D, SEMA6A, SEMA7A, SERF2, SETD1B, SF3B5, SGK1, SGMS1, SH2D3A, SH2D3C, SH3BGRL3, SH3PXD2A, SKIC3, SLA, SLC15A4, SLC16A7, SLC1A4, SLC25A40, SLC25A46, SLC2A3, SLC31A1, SLC38A1, SLC39A10, SLC39A14, SLC41A1, SLC43A3, SMAD5, SMAP2, SMARCAD1, SMC5, SMCHD1, SMS, SMYD3, SNCAIP, SNRPA, SNRPB, SNRPC, SNRPD2, SNRPF, SNRPG, SNU13, SNX11, SNX18, SOCS1, SOCS2, SOCS3, SOCS4, SOD2, SOS1, SOX4, SP3, SP6, SPCS3, SPIB, SPP1, SPPL2B, SRC, SRP14, SSR2, SSRP1, ST3GAL2, ST6GALNAC4, ST6GALNAC6, ST8SIA4, STAT3, STEAP1B, STK17A, STRN, STYX, SUCLG1, SULF2, SYNE3, SYT12, SZT2, TAB3, TADA1, TAF2, TAGAP, TAGLN, TAOK1, TAPBPL, TASOR2, TBCB, TCF12, TECR, TENT5C, TERF2IP, TES, TFRC, THEM4, THOC3, TIFA, TIMM17B, TIMM8B, TIPARP, TM2D3, TMA7, TMEM106B, TMEM163, TMEM170B, TMEM184C, TMEM268, TMEM70, TMPRSS6, TMSB10, TMSB4X, TMX3, TNFAIP3, TNFRSF13B, TNFRSF21, TNFSF9, TNIP1, TNIP2, TOMM7, TP53BP2, TRAFD1, TRAM2, TRAPPC8, TRIM2, TRIP10, TRIR, TRMT112, TRPM7, TSHZ2, TSLIG3C, TSPOAP1, TTC39C, TTLL3, TUBA1A, TUBA1B, TUBA1C, TUBB3, TUBB4A, TUBD1, TUT4, TXN, TXNL4A, UBALD2, UBC, UBE2N, UBE2S, UBE2T, UBL5, UBN2, UBR3, ULK3, UQCRQ, USF3, USO1, USP20, USP25, USP53, USP9Y, UVRAG, UVSSA, VASH2, VASP, VAV1, VCPIP1, VDAC1, VMP1, VPS13A, VPS4B, WARS1, WASHC4, WDR17, WDR45B, WDR54, WEE1, XPO4, YBX1, YBX3, YRDC, YTHDC2, ZBTB11, ZBTB18, ZBTB21, ZBTB33, ZBTB37, ZBTB44, ZC3H12D, ZFC3H1, ZFP30, ZFP36, ZFYVE26, ZMAT1, ZNF117, ZNF12, ZNF141, ZNF215, ZNF253, ZNF260, ZNF28, ZNF395, ZNF429, ZNF43, ZNF431, ZNF441, ZNF493, ZNF507, ZNF510, ZNF518A, ZNF589, ZNF605, ZNF611, ZNF644, ZNF655, ZNF658, ZNF70, ZNF708, ZNF736, ZNF737, ZNF761, ZNF782, ZNF800, ZNF804A, ZNF81, ZNF83, ZNF860, ZNF891
